Paper: PMC8487723 (part 1 of 2)
Gene lists read by software from the paper's tables and supplementary files (Rummagene). Names were converted to human gene symbols, whatever the organism studied; row order is not kept.

Column: oncotarget-12-2022.nxml--Gene
Caption: the most abundant proteins found significantly upregulated and/or detected solely in 2D cultured cells (**Table 2**)  Top 10 most abundant cell-surface proteins found upregulated or solely expressed/detected in 2D-cultured NCI-H23 cellsNT5EEPHB2LIFRMELTFSLC19A1BSGIGF1RITGA2ITGA6ICAM1
Genes (10): BSG, EPHB2, ICAM1, IGF1R, ITGA2, ITGA6, LIFR, MELTF, NT5E, SLC19A1

Column: oncotarget-12-2022-s002.xlsx-Supplementary_Table_5-Unnamed_2
Genes (1334): AAGAB, ABCA1, ABCB10, ABCB6, ABCB7, ABCB8, ABCC1, ABCC4, ABCD1, ABCD3, ABCG2, ABHD12, ABHD16A, ABHD6, ACAA1, ACAT2, ACBD5, ACER3, ACP2, ACSF2, ACSL1, ACSL3, ACSL4, ADAM10, ADAM15, ADAM17, ADAM9, ADGRB1, ADGRG6, ADGRL2, ADH5, ADPGK, AFG3L2, AGPAT1, AGPAT2, AGPAT4, AGPAT5, AGRN, AGTRAP, AHSG, AIFM1, AKAP1, ALB, ALDH16A1, ALDH3A2, ALDH6A1, ALG1, ALG2, ALG5, ALG6, ALG8, ALG9, ALKBH5, AMACR, AMFR, ANAPC1, ANGEL1, ANKH, ANKHD1, ANKLE2, ANKRD17, ANO6, ANPEP, ANXA1, AP1M1, AP2B1, AP3B1, APEH, APH1A, APLP2, APMAP, APOE, APOH, APOO, APP, ARHGEF17, ARID1A, ARID2, ARL6IP1, ARL6IP5, ARL6IP6, ARLN, ARMC10, ARMC6, ARMC8, ARMCX2, ARMCX3, ARSA, ASPH, ATAD1, ATF6, ATF6B, ATG3, ATG7, ATG9A, ATL2, ATL3, ATP11A, ATP11C, ATP13A1, ATP1A1, ATP1A2, ATP1A3, ATP1B1, ATP1B3, ATP2A2, ATP2A3, ATP2B1, ATP2B4, ATP2C1, ATP4A, ATP5MF, ATP5MJ, ATP5MK, ATP5PB, ATP6AP1, ATP6AP2, ATP6V0A1, ATP6V0A2, ATP6V0C, ATR, ATRAID, ATRN, AUP1, B2M, B3GAT3, B4GALNT1, B4GALT3, BAK1, BAX, BAZ1A, BBX, BCAM, BCAP31, BCKDHB, BCL2L13, BET1, BLTP2, BLVRB, BNIP3, BNIP3L, BOP1, BPNT2, BRAT1, BRI3BP, BSG, BTN2A1, C6orf120, CACNA2D1, CALR, CALU, CAMK2D, CAMK2G, CAMLG, CAMSAP3, CAND1, CANT1, CANX, CARS2, CAV1, CBARP, CCDC134, CCDC167, CCDC47, CCDC51, CCT4, CCT8, CD109, CD151, CD320, CD40, CD44, CD46, CD47, CD55, CD58, CD59, CD63, CD7, CD81, CD9, CD99, CD99L2, CDC23, CDC42, CDC50A, CDCP1, CDH1, CDH10, CDH11, CDH2, CDIPT, CDKAL1, CDS2, CDYL, CELA3A, CEMIP2, CEPT1, CERS2, CERS4, CERS5, CERS6, CGREF1, CHD3, CHD4, CHID1, CHST13, CIP2A, CISD1, CISD2, CKAP4, CKAP5, CLASP2, CLCC1, CLCN6, CLCN7, CLEC11A, CLIC4, CLN6, CLPB, CLPTM1, CLPTM1L, CLU, CMTM3, CMTM4, CMTM6, CMTR1, CNEP1R1, CNIH4, CNNM3, CNNM4, CNP, CNPY2, CNPY3, CNST, COA1, COA3, COASY, COL1A1, COL1A2, COL5A2, COLGALT1, COMT, COQ6, COX15, COX4I1, COX6A1, COX6C, COX7A2, COX7A2L, COXFA4, COXFA4L3, CPD, CPM, CPSF3, CPT1A, CRELD1, CRTAP, CS, CSGALNACT1, CTC1, CTSA, CTSB, CTSL, CTSZ, CTTNBP2NL, CUTA, CXADR, CYB561, CYB5A, CYB5B, CYB5R1, CYB5R3, CYBC1, CYC1, CYP2S1, CYP51A1, DAD1, DAG1, DCBLD2, DCD, DCTN1, DDOST, DDR1, DDRGK1, DDX11, DDX51, DEGS1, DERL1, DERL2, DGAT1, DHCR24, DHCR7, DHODH, DHRS2, DHRS7, DHRS7B, DHX29, DHX30, DHX34, DHX36, DHX38, DHX8, DHX9, DIP2B, DISP2, DKC1, DLD, DMAC1, DNAAF5, DNAJA1, DNAJA3, DNAJB11, DNAJB12, DNAJB14, DNAJB2, DNAJC1, DNAJC10, DNAJC13, DNAJC14, DNAJC16, DNAJC19, DNAJC25, DNAJC3, DNAJC5, DOCK11, DOCK5, DOCK7, DOCK9, DOLPP1, DOP1B, DPM3, DPP7, DPY19L1, DRAP1, DRG1, DSG2, DYSF, ECE1, EEFSEC, EFNB1, EFR3A, EGFR, EHBP1L1, EI24, EIF2AK3, EIF4G2, ELAC2, ELFN1, ELOVL1, ELOVL5, EMC1, EMC10, EMC3, EMC4, EMC6, EMC7, EMD, EML2, EML4, ENDOD1, EPCAM, EPHA2, EPHA5, EPHB4, EPHX1, EPHX2, EPRS1, ERAP1, ERG28, ERGIC1, ERGIC2, ERGIC3, ERLEC1, ERLIN1, ERLIN2, ERMP1, ERO1A, ERP29, ERP44, ESPL1, ESYT1, ESYT2, EVA1B, EXD2, EXOC8, EXOG, EXOSC5, EXOSC6, EXTL3, F11R, F2RL1, FAABTP, FAM162A, FAM20B, FAM234A, FAM241B, FAM3C, FANCD2, FAS, FBXL20, FIS1, FITM2, FKBP10, FKBP11, FKBP2, FKBP8, FLNA, FLVCR1, FNDC3A, FNDC3B, FOCAD, FOXK1, FRYL, FUT8, FZD7, G6PC3, GAA, GADD45GIP1, GAK, GALNT14, GALNT2, GALNT6, GALNT7, GANAB, GCN1, GDAP1, GDI1, GDI2, GDPD1, GET1, GFM1, GFPT1, GGA2, GGCX, GGH, GGT7, GHDC, GHITM, GJA1, GLB1, GLG1, GLMP, GLS, GM2A, GNA13, GNAI1, GNAI2, GNAI3, GNAO1, GNG12, GNG7, GNPTG, GNS, GOLGA5, GOLIM4, GOLM1, GOLM2, GOLT1B, GOSR1, GOSR2, GPAA1, GPAM, GPAT4, GPD2, GPN1, GPR107, GPR180, GPR37, GPR39, GPRC5A, GPX4, GPX8, GRAMD1B, GRAMD4, GRN, GSN, GTF3C1, GTF3C3, GTF3C4, GTPBP1, GXYLT1, HACD3, HACL1, HACL2, HASPIN, HDHD5, HEATR1, HEATR5B, HELZ, HERC4, HEXB, HFE, HGSNAT, HIGD1A, HIGD2A, HINT2, HIP1, HLA-A, HLA-B, HLA-C, HLA-G, HM13, HMGXB4, HMOX1, HMOX2, HRH1, HS2ST1, HSD17B12, HSD17B7, HSDL1, HSP90AB1, HSP90B1, HSPA13, HSPA5, HSPBP1, HTRA2, HUWE1, HYOU1, IBTK, ICAM1, ICAM5, ICMT, IER3IP1, IFITM3, IGF1R, IGF2R, IGSF3, IGSF8, IKBIP, IL13RA1, IL6ST, ILF2, INSR, INTS1, INTS7, IPO13, IQGAP3, IQSEC1, ISYNA1, ITGA2, ITGA3, ITGA5, ITGA6, ITGAV, ITGB1, ITGB4, ITGB5, ITM2B, ITPR1, ITPR2, ITPR3, JAGN1, JAM3, JKAMP, KDELR2, KDM1A, KDSR, KIAA0319L, KIAA2013, KIDINS220, KIF22, KIRREL1, KTN1, L1CAM, LAMA1, LAMB1, LAMB2, LAMC1, LAMP1, LAMP2, LBR, LCLAT1, LDHA, LDHB, LDLR, LEMD2, LEMD3, LETM1, LETMD1, LLGL1, LMAN1, LMAN2, LMAN2L, LMBR1, LMBRD1, LMBRD2, LMF2, LMNA, LNPEP, LOXL2, LPCAT1, LPCAT2, LPCAT3, LPCAT4, LRCH4, LRIG3, LRP1, LRPAP1, LRRC59, LRRC8A, LRRC8C, LRRC8E, LRRN4, LSR, M6PR, MACO1, MADD, MAGEA4, MAGED1, MAGT1, MAN1A2, MAN1B1, MAN2A1, MANF, MAP3K10, MARCHF5, MARCHF6, MAVS, MBOAT2, MBOAT7, MCAM, MCAT, MCCC1, MCCC2, MCFD2, MCM3, MCOLN1, MCU, MDH1, MEAK7, MED12, MEN1, MESD, MEST, METTL13, MFF, MFN2, MFSD1, MGAT1, MGAT2, MGAT4B, MGAT5, MGST3, MIA2, MIA3, MICB, MICOS10, MIGA1, MIMS1, MIMS2, MLEC, MLF2, MME, MMGT1, MMP15, MMS19, MOGS, MON2, MORC2, MOSPD2, MOSPD3, MPDU1, MPV17, MPZL1, MRC2, MRI1, MRPL2, MRPL39, MRPL43, MRPS22, MRPS5, MRS2, MSH6, MT-ATP6, MT-ATP8, MT-CO2, MT-CYB, MT-ND1, MT-ND2, MT-ND3, MT-ND4, MT-ND5, MT-ND6, MTARC1, MTCH1, MTDH, MTLN, MTOR, MTREX, MTX1, MXRA7, MYADM, MYCBP2, MYDGF, MYOF, NAGA, NAGLU, NAXE, NCAPG, NCAPG2, NCEH1, NCKAP1, NCLN, NCSTN, NDC1, NDUFA11, NDUFA13, NDUFA3, NDUFB1, NDUFB11, NDUFB3, NDUFB4, NDUFB5, NDUFB6, NDUFB8, NDUFS1, NECTIN2, NEK9, NEMP1, NFXL1, NIPBL, NLGN1, NME3, NOC4L, NOL9, NOMO1, NOMO2, NOP14, NOP56, NOTCH2, NPC1, NPC2, NPTN, NRAS, NRM, NSDHL, NSUN4, NSUN5, NT5C3A, NUCB1, NUCB2, NUDT8, NUDT9, NUP155, NUP188, NUP205, NUP210, NUP214, NUP88, OCLN, ODR4, OGFOD3, OPA3, ORAI1, ORC3, ORC4, ORMDL1, ORMDL3, OS9, OSBPL8, OSMR, OSTC, OSTM1, OXA1L, P2RX4, P3H1, P4HA1, P4HA2, PACSIN3, PAK4, PALM, PALM3, PAM16, PANX1, PBXIP1, PCDH7, PCYOX1, PCYOX1L, PDE4D, PDF, PDIA3, PDIA4, PDIA5, PDIA6, PDS5A, PDZD8, PEDS1, PELP1, PEX11B, PEX3, PFKFB3, PGAM5, PGRMC1, PGRMC2, PI4KA, PIEZO1, PIGG, PIGK, PIGO, PIGS, PIGT, PIGU, PIP4P1, PKD2, PKP3, PLAUR, PLBD1, PLBD2, PLD3, PLG, PLGRKT, PLOD1, PLOD3, PLP2, PLPP2, PLPP3, PLXNA1, PLXNB2, PNPLA6, PODXL, PODXL2, POFUT1, POFUT2, POGLUT1, POGLUT3, POGZ, POLE, POM121, POM121C, POMGNT1, POMGNT2, POMK, POMT2, PON2, PON3, POR, POTEJ, PPIB, PPOX, PPT1, PRAF2, PRCP, PRDX4, PREB, PROCR, PROS1, PRRG1, PRXL2A, PSAP, PSEN1, PSEN2, PSMD2, PSMD7, PTDSS1, PTDSS2, PTGES, PTGIS, PTK7, PTP4A1, PTP4A2, PTPN1, PTPN2, PTPRA, PTPRF, PTRH2, PVR, PXMP2, PXMP4, QPCTL, QSOX2, RAB11A, RAB11B, RAB13, RAB18, RAB21, RAB8A, RAB8B, RABAC1, RABGAP1, RABGAP1L, RAD50, RALGAPA1, RALGAPB, RAP1B, RAP1GDS1, RAP2A, RAP2B, RAP2C, RBM47, RCN1, RCN2, RDH10, RDH13, RDH14, REEP4, REEP5, REEP6, RELL1, RER1, RETREG2, RETREG3, RETSAT, RFT1, RGS20, RHBDD2, RHBDF2, RHEB, RHOA, RHOG, RHOT1, RHOT2, RIF1, RMDN3, RMND1, ROBO1, RPAP1, RPAP2, RPL7A, RPLP2, RPN1, RPN2, RPS2, RPTOR, RRAS, RRAS2, RRBP1, RSF1, RSPRY1, RTCA, RTN2, RTN3, RTN4, RTTN, RUSF1, S100A10, S1PR5, SACM1L, SCAMP1, SCAMP2, SCAMP3, SCAMP4, SCARB2, SCCPDH, SCD5, SCFD2, SDC4, SDCBP, SDF2L1, SDF4, SDHC, SDK1, SEC11A, SEC22A, SEC22B, SEC61A1, SEC61A2, SEC61B, SEC61G, SEC62, SEC63, SEL1L, SELENOF, SELENOI, SELENON, SELENOS, SELENOT, SEMA3C, SEMA4B, SEMA4C, SENP1, SERINC1, SERINC3, SERPINH1, SEZ6L2, SF3B1, SF3B3, SFT2D2, SFT2D3, SFXN1, SFXN3, SFXN4, SGPP1, SHISA4, SIGMAR1, SIPA1, SKIC3, SLC11A2, SLC12A2, SLC12A4, SLC12A9, SLC15A4, SLC16A1, SLC16A3, SLC17A5, SLC1A5, SLC20A2, SLC23A2, SLC25A1, SLC25A13, SLC25A17, SLC25A20, SLC25A22, SLC25A3, SLC25A30, SLC25A4, SLC25A40, SLC25A44, SLC25A5, SLC25A6, SLC27A3, SLC27A4, SLC29A1, SLC2A1, SLC2A3, SLC2A6, SLC30A1, SLC30A5, SLC30A6, SLC30A7, SLC30A9, SLC33A1, SLC35B2, SLC35D1, SLC35E1, SLC35F2, SLC35F6, SLC37A4, SLC38A10, SLC38A2, SLC38A9, SLC39A10, SLC39A11, SLC39A14, SLC39A6, SLC39A7, SLC3A2, SLC43A2, SLC44A2, SLC45A1, SLC49A4, SLC4A2, SLC4A7, SLC5A3, SLC5A6, SLC67A1, SLC6A17, SLC75A1, SLC7A1, SLC7A5, SLC9A1, SLC9A6, SLC9A7, SLCO4A1, SLIT3, SLITRK6, SLMAP, SMARCA1, SMDT1, SMG9, SMIM1, SMIM11, SMIM13, SMIM20, SMIM7, SMPD4, SNX14, SOAT1, SORD, SORT1, SPAG9, SPAST, SPCS1, SPCS2, SPCS3, SPG7, SPINT2, SPNS1, SPR, SPRED2, SPRY4, SPTLC1, SQOR, SRD5A3, SREBF1, SREK1, SRPRB, SSR1, SSR2, SSR3, SSR4, ST3GAL2, STARD3, STARD3NL, STEAP1, STEAP3, STIM1, STIM2, STOM, STT3A, STT3B, STX10, STX12, STX16, STX18, STX2, STX4, STX5, STX6, STX7, STX8, STYK1, SUCLA2, SUCLG2, SUMF2, SUN1, SUN2, SURF4, SUSD2, SYNGR1, SYNGR2, SYNJ2BP, SYPL1, SYVN1, TANC2, TANGO6, TAP1, TAP2, TAPBP, TBC1D10A, TBC1D10B, TBC1D23, TBC1D5, TBCD, TBCK, TBL2, TCIRG1, TDRKH, TECR, TELO2, TEX10, TEX264, TFPI, TFPI2, TFRC, TGFBR1, TGOLN2, THADA, THBS3, THEM6, THOC1, THUMPD1, TIMM17A, TIMM17B, TIMM21, TIMM22, TIMM23, TIMM50, TIMMDC1, TIMP1, TKFC, TLCD1, TM2D3, TM9SF1, TM9SF2, TM9SF3, TM9SF4, TMBIM6, TMCO1, TMED1, TMED10, TMED2, TMED4, TMED5, TMED7, TMED9, TMEM106B, TMEM109, TMEM11, TMEM115, TMEM120A, TMEM120B, TMEM123, TMEM126A, TMEM126B, TMEM127, TMEM131, TMEM134, TMEM141, TMEM14C, TMEM160, TMEM161A, TMEM165, TMEM167A, TMEM179B, TMEM181, TMEM201, TMEM205, TMEM209, TMEM214, TMEM223, TMEM230, TMEM237, TMEM245, TMEM256, TMEM258, TMEM259, TMEM263, TMEM33, TMEM38B, TMEM39A, TMEM41B, TMEM43, TMEM63B, TMEM68, TMEM9, TMEM94, TMEM97, TMPO, TMTC3, TMUB1, TMUB2, TMX1, TMX2, TMX3, TMX4, TNFRSF10A, TNFRSF10B, TNFRSF12A, TNFRSF1A, TOMM20, TOMM22, TOMM7, TOMM70, TOPBP1, TOR1A, TOR1AIP1, TOR1AIP2, TOR1B, TP53I11, TPBG, TPCN1, TPCN2, TPP1, TRIM24, TRIM59, TRIQK, TRMT5, TRPM4, TRRAP, TSC2, TSKU, TSLIG3B, TSN, TSPAN13, TSPAN31, TSPAN4, TSPAN9, TSPO, TTI2, TTYH3, TVP23C, TXNDC12, TXNDC15, TXNDC5, TYW1, UBA1, UBA2, UBAC2, UBE2J1, UBE4A, UNC45A, UNC93B1, UPP1, UQCR10, UQCR11, UQCRFS1, URB1, URB2, USE1, USP19, USP24, USP30, USP34, USP9X, UXS1, VAMP3, VAMP7, VAMP8, VANGL1, VAPA, VAPB, VARS1, VKORC1, VMA12, VMA21, VMP1, VPS13A, VPS33B, VRK2, VTI1A, VTI1B, VTN, WDR11, WDR18, WDR3, WDR81, WFS1, WLS, XPO5, XPR1, XRCC6, YBX2, YIF1A, YIF1B, YIPF3, YIPF4, YIPF5, YIPF6, YKT6, YME1L1, YRDC, YTHDC2, ZC3HAV1, ZDHHC13, ZDHHC18, ZDHHC20, ZDHHC4, ZDHHC5, ZFPL1, ZFYVE27, ZMPSTE24, ZMYM4, ZNF292

Column: oncotarget-12-2022-s002.xlsx-Supplementary_Table_6-Unnamed_2
Genes (1394): ABCB10, ABCB6, ABCB7, ABCB8, ABCC1, ABCC4, ABCD1, ABCD3, ABCG2, ABHD12, ABHD16A, ABHD6, ACAA1, ACAT2, ACBD5, ACSF3, ACSL1, ACSL3, ACSL4, ADAM10, ADAM15, ADAM17, ADAM9, ADCY6, ADGRG6, ADGRL2, ADIPOR2, ADM, ADPGK, AFG3L2, AGPAT1, AGPAT2, AGPAT4, AGPAT5, AGRN, AGTRAP, AIFM1, AKAP1, AKAP13, ALDH16A1, ALDH3A2, ALDH6A1, ALG1, ALG2, ALG5, ALG6, ALG8, ALG9, ALKBH5, AMACR, AMFR, ANAPC1, ANGEL1, ANKHD1, ANKLE2, ANKRD17, ANO6, ANO8, ANO9, ANPEP, ANTXR1, ANXA1, AP1M1, AP2B1, AP3B1, APEH, APH1A, APLP2, APMAP, APOE, APOH, APOO, APP, ARHGEF10, ARHGEF17, ARID1A, ARID2, ARL6IP1, ARL6IP5, ARL6IP6, ARLN, ARMC10, ARMC6, ARMC8, ARMCX2, ARMCX3, ASPH, ATAD1, ATF6, ATF6B, ATG3, ATG7, ATG9A, ATL2, ATL3, ATP11A, ATP11C, ATP13A1, ATP13A2, ATP13A3, ATP1A1, ATP1A3, ATP1B1, ATP1B3, ATP2A2, ATP2A3, ATP2B1, ATP2B4, ATP2C1, ATP4A, ATP5MF, ATP5MJ, ATP5MK, ATP5PB, ATP6AP1, ATP6AP2, ATP6V0A1, ATP6V0A2, ATP6V0C, ATP7A, ATP8B2, ATP9B, ATR, ATRAID, ATRN, AUP1, B2M, B3GAT3, B4GALNT1, B4GALT1, B4GALT3, B4GALT7, BAK1, BAX, BAZ1A, BBX, BCAP29, BCAP31, BCL2L13, BET1, BIRC6, BLTP2, BLVRB, BMERB1, BNIP3, BNIP3L, BOP1, BPNT2, BRAT1, BRI3, BRI3BP, BSG, BTAF1, BTN2A1, C6orf120, CABLES2, CACNA2D1, CADM1, CALR, CALU, CAMK2D, CAMLG, CAMSAP3, CAND1, CANT1, CANX, CARS2, CAV1, CBARP, CBS, CCDC134, CCDC167, CCDC47, CCDC51, CCDC90B, CCT4, CCT8, CD151, CD320, CD40, CD44, CD46, CD47, CD55, CD58, CD59, CD63, CD7, CD81, CD9, CDC23, CDC42, CDC50A, CDCP1, CDH1, CDH10, CDH11, CDH2, CDIPT, CDK7, CDKAL1, CDS2, CDYL, CEMIP2, CENPI, CEPT1, CERS1, CERS2, CERS4, CERS6, CGREF1, CHD3, CHD4, CHID1, CHPF2, CHST13, CHST14, CIP2A, CISD1, CISD2, CKAP4, CKAP5, CLASP2, CLCC1, CLCN6, CLCN7, CLDND1, CLEC11A, CLN3, CLN6, CLPB, CLPTM1, CLPTM1L, CLU, CMTM3, CMTM4, CMTM6, CMTR1, CNIH1, CNIH4, CNNM3, CNNM4, CNP, CNPY2, CNPY3, CNTNAP1, COA1, COA3, COASY, COLGALT1, COMT, COQ6, COX11, COX15, COX16, COX4I1, COX6A1, COX6C, COX7A2, COX7A2L, COX8A, COXFA4, COXFA4L3, CPD, CPM, CPT1A, CPT1C, CRELD1, CRTAP, CS, CTSA, CTSB, CTSL, CTSZ, CTTNBP2NL, CUTA, CUX1, CXADR, CYB561, CYB5A, CYB5B, CYB5R1, CYB5R3, CYBC1, CYC1, CYP2S1, CYP51A1, DAD1, DAG1, DAGLB, DCBLD2, DCTN1, DDOST, DDR1, DDRGK1, DDX51, DEGS1, DERL1, DERL2, DGAT1, DHCR24, DHCR7, DHODH, DHRS7, DHRS7B, DHX29, DHX30, DHX36, DHX38, DHX8, DHX9, DIP2B, DIRAS1, DISP2, DKC1, DLD, DMAC1, DNAAF5, DNAJA1, DNAJA3, DNAJB11, DNAJB12, DNAJB14, DNAJC1, DNAJC10, DNAJC13, DNAJC14, DNAJC16, DNAJC19, DNAJC25, DNAJC3, DNAJC5, DOCK11, DOCK5, DOCK7, DOCK9, DOLPP1, DOP1B, DPAGT1, DPM3, DPP7, DPY19L1, DRAP1, DRG1, DSG2, ECE1, EFEMP1, EFNB1, EFR3A, EGFR, EHBP1L1, EI24, EIF2AK3, EIF4G2, ELAC2, ELFN1, ELOVL1, ELOVL4, ELOVL5, ELP2, EMC1, EMC10, EMC3, EMC4, EMC6, EMC7, EMD, EML2, EML4, ENDOD1, EPCAM, EPHA2, EPHA5, EPHB2, EPHB4, EPHX1, EPHX2, EPRS1, ERAP1, EREG, ERG28, ERGIC1, ERGIC2, ERGIC3, ERLEC1, ERLIN1, ERLIN2, ERMP1, ERO1A, ERP29, ERP44, ESPL1, ESYT1, ESYT2, EVA1B, EXD2, EXOC8, EXOSC5, EXOSC6, EXTL3, F11R, FAABTP, FAM162A, FAM20B, FAM234A, FAM241A, FAM241B, FAM3A, FAM3C, FANCD2, FAR1, FAS, FBXL18, FBXL20, FIS1, FITM2, FKBP10, FKBP11, FKBP2, FKBP8, FLNA, FLVCR1, FNDC3A, FNDC3B, FOXK1, FRYL, FUT8, G6PC3, GAA, GADD45GIP1, GAK, GALNS, GALNT14, GALNT2, GALNT6, GALNT7, GANAB, GCN1, GDAP1, GDI1, GDI2, GDPD1, GET1, GET4, GFM1, GFPT1, GGA2, GGCX, GGH, GHDC, GHITM, GJA1, GJC1, GLB1, GLCE, GLG1, GLMP, GLS, GM2A, GNA13, GNAI1, GNAI2, GNAI3, GNAO1, GNG11, GNG12, GNS, GOLGA5, GOLGB1, GOLIM4, GOLM1, GOLM2, GOLT1B, GOSR1, GOSR2, GPAM, GPAT4, GPD2, GPHRB, GPN1, GPR107, GPR108, GPR180, GPR39, GPRC5A, GPX4, GPX8, GRAMD1A, GRAMD1B, GRAMD4, GRN, GSN, GTF3C1, GTF3C3, GTF3C4, GTPBP1, GXYLT1, HACD3, HACL1, HACL2, HASPIN, HDHD5, HEATR1, HEATR5A, HEATR5B, HERC1, HERC4, HEXB, HFE, HIGD1A, HIGD2A, HINT2, HIP1, HLA-A, HLA-B, HLA-C, HM13, HMGXB4, HMOX1, HMOX2, HRH1, HS2ST1, HSD17B12, HSD17B7, HSD17B8, HSD3B7, HSDL1, HSP90AB1, HSP90B1, HSPA5, HSPBP1, HSPG2, HTRA2, HUWE1, HYAL2, HYOU1, IBTK, ICAM1, ICAM5, ICMT, IER3IP1, IFITM3, IFRD2, IGF1R, IGF2R, IGSF3, IGSF8, IKBIP, IL27RA, IL6ST, ILF2, INSR, INTS1, INTS7, IPO8, IQGAP3, IQSEC1, IQSEC2, ISYNA1, ITFG1, ITGA2, ITGA3, ITGA5, ITGA6, ITGAV, ITGB1, ITGB4, ITGB5, ITPR1, ITPR2, ITPR3, ITPRIP, JAGN1, JAM3, JKAMP, KASH5, KDELR2, KDM1A, KDSR, KIAA0319L, KIAA2013, KIDINS220, KIF22, KIRREL1, KTN1, L1CAM, LAMA1, LAMB1, LAMC1, LAMC3, LAMP1, LAMP2, LBR, LCLAT1, LDHA, LDHB, LDLR, LEMD2, LEMD3, LEPROTL1, LETM1, LETMD1, LIFR, LMAN1, LMAN2, LMAN2L, LMBR1, LMBRD1, LMBRD2, LMF2, LMNA, LNPEP, LOXL2, LPCAT1, LPCAT2, LPCAT3, LPCAT4, LRBA, LRCH4, LRIG3, LRP1, LRP10, LRP6, LRP8, LRPAP1, LRRC59, LRRC8A, LRRC8C, LRRC8E, LRRN4, LSR, M6PR, MACO1, MADD, MAGEA4, MAGT1, MAN1A2, MAN1B1, MAN2A1, MANF, MAVS, MBOAT2, MBOAT7, MBTPS1, MCAT, MCCC2, MCFD2, MCL1, MCM3, MCOLN1, MCU, MCUB, MDH1, MEAK7, MED12, MED24, MELTF, MEN1, MESD, MEST, METTL13, MFF, MFN2, MFSD1, MGAT1, MGAT2, MGAT5, MGST3, MIA2, MIA3, MICB, MICOS10, MIEF2, MIGA1, MIMS1, MINPP1, MLEC, MLF2, MME, MMGT1, MMS19, MOGS, MON2, MORC2, MOSPD1, MOSPD2, MPDU1, MPV17, MPZL1, MRC2, MRI1, MRPL2, MRPL39, MRPL43, MRPS22, MRPS5, MSH6, MT-ATP6, MT-ATP8, MT-CO2, MT-CO3, MT-CYB, MT-ND1, MT-ND2, MT-ND3, MT-ND4, MT-ND5, MT-ND6, MTARC1, MTCH1, MTDH, MTOR, MTREX, MTX1, MUL1, MXRA7, MYADM, MYCBP2, MYDGF, MYOF, NAGA, NAGLU, NAGPA, NAXE, NBEAL2, NCAPG, NCAPG2, NCEH1, NCKAP1, NCLN, NCSTN, NDC1, NDUFA11, NDUFA13, NDUFA3, NDUFB1, NDUFB11, NDUFB3, NDUFB4, NDUFB5, NDUFB6, NDUFB8, NDUFS1, NECTIN2, NEK9, NEMP1, NENF, NFXL1, NIPBL, NME3, NOC4L, NOL9, NOMO1, NOMO2, NOP14, NOP56, NOTCH2, NPC1, NPC2, NPTN, NRAS, NRM, NSD3, NSDHL, NSUN4, NSUN5, NT5C3A, NT5E, NUCB1, NUCB2, NUDT8, NUP155, NUP188, NUP205, NUP210, NUP214, NUP88, NUS1, OCLN, ODR4, OGFOD3, OPA3, ORAI1, ORC3, ORMDL1, ORMDL3, OS9, OSBPL8, OSMR, OSTC, OSTM1, OXA1L, P2RX4, P2RX5, P3H1, P3H3, P4HA1, P4HA2, PACC1, PACSIN3, PAK4, PALM, PAM, PAM16, PANX1, PARL, PARP16, PARP4, PARVA, PBXIP1, PCDH7, PCYOX1, PCYOX1L, PDF, PDIA3, PDIA4, PDIA5, PDIA6, PDS5A, PDZD8, PEDS1, PELP1, PEX11B, PEX19, PEX3, PFKFB3, PGAM5, PGRMC1, PGRMC2, PI4KA, PIEZO1, PIGG, PIGK, PIGO, PIGS, PIGT, PIGU, PIP4P1, PKD2, PKP3, PLAUR, PLD3, PLGRKT, PLLP, PLOD1, PLOD3, PLP2, PLPP2, PLPP3, PLSCR1, PLXNA1, PLXNB2, PLXND1, PNPLA2, PNPLA6, PODXL, PODXL2, POFUT1, POFUT2, POGLUT1, POGZ, POLE, POM121, POM121C, POMGNT1, POMGNT2, POMK, POMT2, PON2, POR, POTEE, PPIB, PPM1L, PPOX, PPT1, PRAF2, PRCP, PRDX4, PREB, PROCR, PRRG1, PRXL2A, PSAP, PSEN1, PSEN2, PSMD2, PSMD7, PTDSS1, PTDSS2, PTGES, PTGIS, PTK7, PTP4A1, PTP4A2, PTPN1, PTPN2, PTPRF, PTPRK, PTRH2, PTTG1IP, PVR, PXDN, PXMP2, PXMP4, QPCTL, QSOX2, RAB11A, RAB11B, RAB13, RAB18, RAB21, RAB23, RAB8A, RAB8B, RABAC1, RABGAP1, RABGAP1L, RAD50, RALGAPA1, RALGAPA2, RALGAPB, RAP1B, RAP1GDS1, RAP2B, RAP2C, RASA2, RBM47, RCN1, RCN2, RDH10, RDH13, RDH14, REEP4, REEP5, REEP6, RELL1, RER1, RETREG2, RETREG3, RETSAT, RFT1, RHBDD2, RHBDF2, RHEB, RHOA, RHOG, RHOT1, RHOT2, RIF1, RMDN3, RMND1, RMP64, RNF121, RNF167, ROBO1, RPAP2, RPL7A, RPLP2, RPN1, RPN2, RPS2, RRAS, RRAS2, RRBP1, RSF1, RSPRY1, RTCA, RTN3, RTN4, RTTN, RUSF1, S100A10, S1PR5, SACM1L, SCAMP1, SCAMP2, SCAMP3, SCAMP4, SCAP, SCARB1, SCARB2, SCCPDH, SCD, SCFD2, SCG2, SDC4, SDCBP, SDF2L1, SDF4, SDHC, SEC11A, SEC11C, SEC22A, SEC22B, SEC61A1, SEC61A2, SEC61B, SEC61G, SEC62, SEC63, SEL1L, SELENOF, SELENOI, SELENON, SELENOS, SELENOT, SEMA3C, SEMA4B, SEMA4C, SENP1, SERINC1, SERINC3, SERPINH1, SEZ6L2, SF3B1, SF3B3, SFT2D2, SFT2D3, SFXN1, SFXN2, SFXN4, SGPP1, SGSH, SHISA4, SIGMAR1, SKIC3, SLC11A2, SLC12A2, SLC12A4, SLC12A9, SLC15A4, SLC16A1, SLC16A2, SLC16A3, SLC16A7, SLC17A5, SLC19A1, SLC19A3, SLC1A5, SLC20A1, SLC20A2, SLC25A1, SLC25A13, SLC25A17, SLC25A20, SLC25A22, SLC25A26, SLC25A3, SLC25A30, SLC25A33, SLC25A35, SLC25A36, SLC25A4, SLC25A40, SLC25A44, SLC25A5, SLC25A6, SLC26A11, SLC26A2, SLC26A6, SLC27A1, SLC27A3, SLC27A4, SLC29A1, SLC2A1, SLC2A3, SLC2A6, SLC30A1, SLC30A5, SLC30A6, SLC30A7, SLC30A9, SLC31A1, SLC33A1, SLC33A2, SLC35B2, SLC35E1, SLC35F2, SLC35F6, SLC37A4, SLC38A1, SLC38A2, SLC38A9, SLC39A10, SLC39A14, SLC39A3, SLC39A7, SLC3A2, SLC41A3, SLC44A2, SLC46A1, SLC47A1, SLC4A2, SLC4A7, SLC4A8, SLC52A2, SLC5A6, SLC67A1, SLC75A1, SLC7A1, SLC7A5, SLC9A1, SLC9A6, SLC9A7, SLCO4A1, SLITRK6, SLMAP, SMARCA1, SMG1, SMG8, SMG9, SMIM1, SMIM13, SMIM20, SMIM7, SMPD4, SMPDL3B, SNX14, SOAT1, SORD, SORT1, SPAG9, SPAST, SPCS1, SPCS2, SPCS3, SPG7, SPINT2, SPNS1, SPOCK2, SPR, SPRED2, SPRY4, SPTLC1, SQOR, SRD5A3, SREBF1, SREK1, SRGAP3, SRPRB, SSR1, SSR2, SSR3, SSR4, ST3GAL2, STARD3, STARD3NL, STEAP1, STEAP2, STEAP3, STIM1, STIM2, STOM, STRIP1, STT3A, STT3B, STX10, STX12, STX16, STX18, STX2, STX4, STX5, STX6, STX7, STX8, STYK1, SUCLA2, SUCLG2, SUMF2, SUN1, SUN2, SURF4, SUSD2, SYNGR1, SYNGR2, SYNJ2BP, SYPL1, SYT3, TANC2, TANGO6, TAOK2, TAP1, TAP2, TAPBP, TBC1D10A, TBC1D10B, TBC1D23, TBC1D5, TBCD, TBCK, TBL2, TCIRG1, TCTN3, TDRKH, TECR, TELO2, TEX10, TEX264, TFPI2, TFRC, TGFB1, TGFBR1, TGM2, TGOLN2, THADA, THAP12, THBS3, THEM6, THOC1, THUMPD1, TIMM17A, TIMM17B, TIMM21, TIMM22, TIMM23B, TIMM50, TIMMDC1, TIMP1, TLCD1, TM2D2, TM2D3, TM7SF3, TM9SF1, TM9SF2, TM9SF3, TM9SF4, TMBIM6, TMCO1, TMED1, TMED10, TMED2, TMED3, TMED4, TMED5, TMED7, TMED9, TMEM106B, TMEM106C, TMEM109, TMEM11, TMEM120A, TMEM120B, TMEM126A, TMEM126B, TMEM127, TMEM131, TMEM134, TMEM135, TMEM141, TMEM14C, TMEM160, TMEM161A, TMEM165, TMEM167A, TMEM168, TMEM179B, TMEM181, TMEM184B, TMEM201, TMEM205, TMEM209, TMEM214, TMEM223, TMEM230, TMEM237, TMEM245, TMEM256, TMEM258, TMEM259, TMEM263, TMEM33, TMEM38B, TMEM39A, TMEM40, TMEM41B, TMEM43, TMEM63B, TMEM68, TMEM87A, TMEM87B, TMEM9, TMEM94, TMEM97, TMPO, TMTC3, TMUB1, TMUB2, TMX1, TMX2, TMX3, TMX4, TNFRSF10A, TNFRSF10B, TNFRSF12A, TNFRSF1A, TOMM20, TOMM22, TOMM7, TOMM70, TOPBP1, TOR1A, TOR1AIP1, TOR1AIP2, TOR1B, TP53I11, TPBG, TPCN1, TPCN2, TPP1, TRIM24, TRIM59, TRMT5, TRPM4, TRRAP, TSKU, TSLIG3B, TSN, TSPAN13, TSPAN31, TSPAN4, TSPAN9, TSPO, TTI2, TTYH3, TVP23B, TXNDC12, TXNDC15, TXNDC5, UBA1, UBAC2, UBE2J1, UBE2J2, UNC45A, UNC93B1, UQCC3, UQCC4, UQCR10, UQCR11, UQCRFS1, URB1, URB2, USE1, USP19, USP24, USP30, USP34, USP9X, UXS1, VAMP3, VAMP7, VAMP8, VANGL1, VAPA, VAPB, VARS1, VEZT, VKORC1, VKORC1L1, VMA21, VMP1, VRK2, VTI1A, VTI1B, VTN, WDR18, WDR3, WDR81, WFS1, WLS, XPO5, XPR1, XRCC6, YBX2, YIF1B, YIPF3, YIPF4, YIPF5, YIPF6, YKT6, YME1L1, YRDC, YTHDC2, ZC3HAV1, ZDHHC13, ZDHHC18, ZDHHC20, ZDHHC3, ZDHHC5, ZFPL1, ZFYVE27, ZMPSTE24, ZMYM4, ZNF292

Column: oncotarget-12-2022-s002.xlsx-Supplementary_Table_7-Unnamed_2
Genes (412): AARS1, ABCA1, ABCC1, ABCC4, ACAA1, ACP2, ACTB, ACTN1, ACTN4, ADAM10, ADAM15, ADAM17, ADAM9, ADGRG6, ADGRL2, AGPS, AGRN, AHSG, ANO6, ANPEP, APLP2, APMAP, APOH, ASPH, ATF6B, ATG9A, ATP1A1, ATP1A3, ATP1B1, ATP1B3, ATP6AP1, ATP6V0A1, ATP6V0A2, ATRAID, ATRN, ATRX, B4GALT3, BCAM, BPNT2, BRI3BP, BSG, BTN2A1, C6orf120, CACNA2D1, CALR, CALU, CANT1, CANX, CAPNS1, CCT4, CD109, CD151, CD40, CD44, CD46, CD47, CD55, CD58, CD59, CD63, CD7, CD99, CDC50A, CDCP1, CDH1, CDH10, CDH11, CDH2, CEMIP2, CERS2, CERS6, CGN, CLCN6, CLPTM1, CLPTM1L, CLTC, CLU, CNNM3, CNNM4, COL1A1, COL1A2, COL5A2, COLGALT1, CPD, CPM, CRTAP, CTSA, CTSD, CTSL, CXADR, DAG1, DCBLD2, DISP2, DPP7, DSG2, ECE1, EEF1A1, EEF1D, EFNB1, EGFR, ELFN1, EMC1, ENO1, EPCAM, EPHA2, EPHA5, EPHB4, ERAP1, ERGIC2, ERLIN1, ERMP1, ERO1A, EXTL3, F11R, FAM20B, FAM234A, FAS, FKBP10, FLNA, GAA, GAPDH, GBA1, GGCX, GGT7, GLB1, GLG1, GLMP, GMPS, GNPTG, GNS, GOLIM4, GOLM1, GOLM2, GPI, GPR107, GPR39, GPRC5A, GRN, GXYLT1, HEXB, HFE, HGSNAT, HLA-A, HLA-B, HNRNPK, HNRNPU, HS2ST1, HSP90AA1, HSP90AB1, HSP90B1, HSPA13, HSPA8, HSPD1, HYOU1, ICAM1, ICAM5, IDH2, IGF1R, IGF2R, IGSF3, IGSF8, IKBIP, IL13RA1, IL6ST, INSR, INTS12, ITGA2, ITGA3, ITGA5, ITGA6, ITGAV, ITGB1, ITGB4, ITGB5, ITM2B, ITPR1, ITPR3, JAM3, KIAA0319L, KIDINS220, KIRREL1, KRT1, L1CAM, LAMA1, LAMA5, LAMB1, LAMB2, LAMC1, LAMP1, LAMP2, LDLR, LEMD2, LMAN2, LMAN2L, LMBRD1, LMBRD2, LMF2, LMNA, LNPEP, LRP1, LRPAP1, LRRC8A, LRRC8C, M6PR, MAN2A1, MARCKS, MCAM, MCOLN1, MGAT4B, MGAT5, MIA3, MICB, MME, MMGT1, MPZL1, MRC2, MYH9, MYOF, NAGA, NAGLU, NCEH1, NCLN, NCSTN, NECTIN2, NEMP1, NLGN1, NOP56, NOTCH2, NPC1, NPTN, NUP210, OSMR, OSTM1, P2RX4, P3H1, P4HA1, P4HA2, PA2G4, PANX1, PBXIP1, PCBP2, PCBP3, PCDH7, PCYOX1, PFN1, PHB2, PIEZO1, PIGG, PIGS, PIGT, PKD2, PKM, PLAUR, PLBD1, PLBD2, PLD3, PLOD1, PLOD3, PLP2, PLPP2, PLPP3, PLTP, PLXNA1, PLXNB2, PNPLA6, PODXL, PODXL2, POFUT2, POGLUT3, POMK, POMT2, PON2, PPIB, PPT1, PRKCSH, PROCR, PRRC2C, PSAP, PTBP1, PTK7, PTPRA, PTPRF, PVR, QSOX2, RAB5C, RALY, RCN1, RELL1, RHBDF2, ROBO1, RPL17, RPL18, RPL19, RPL21, RPL27A, RPL28, RPL3, RPL32, RPL35, RPL35A, RPL37A, RPL9, RPLP2, RPN1, RPN2, RPS15A, RPS23, RSL1D1, RTN4, S1PR5, SCARB2, SDK1, SEC22B, SEL1L, SEMA3C, SEMA4B, SEMA4C, SERINC1, SERPINH1, SEZ6L2, SLC11A2, SLC12A2, SLC12A9, SLC15A4, SLC1A5, SLC23A2, SLC29A1, SLC2A1, SLC38A9, SLC39A10, SLC39A14, SLC39A6, SLC3A2, SLC44A2, SLC4A2, SLC4A7, SLC5A3, SLC7A1, SLC7A5, SLC9A1, SLC9A7, SLCO4A1, SLIT3, SLITRK6, SNRPD2, SORT1, SQOR, SRSF3, SSR1, SSR2, STIM1, STT3A, STT3B, SUN1, SUN2, SUSD2, SYPL1, TAGLN2, TFPI, TFPI2, TFRC, THBS3, TIMP1, TM2D3, TM9SF1, TM9SF3, TMED4, TMED7, TMED9, TMEM106B, TMEM131, TMEM179B, TMEM181, TMEM245, TMEM259, TMEM63B, TMEM9, TMEM94, TMX3, TMX4, TNFRSF1A, TOR1AIP1, TOR1AIP2, TOR1B, TPBG, TPI1, TPP1, TRAP1, TSPAN13, TSPAN31, TSPAN4, TSPAN9, TTYH3, TUBA4A, TUBB, TUBB4A, TUBB4B, TUBB6, TXNDC15, UBA1, UGGT1, UQCRC2, VDAC1, VDAC2, VIM, VTN, WDR13, XRCC6, YBX1, YWHAQ, ZC3HAV1, ZDHHC5
